Paper: PMC12315713
Source: Rummagene, which extracts columns of genes from supplementary tables. Genes are given as human symbols even where the study used another organism, and not in the table's order.

Column: Supplemental_Tables.xlsx-S_Table2_RUWgenes-List_of_RUW_associated_genes_annotated_with_GREAT
Genes (422): DAAM1, SPATA6, SEMA3C, PRP4K, TENT5C, LBP, PRCP, FIGNL1, NRP1, MFN2, WT1, BID, GPR55, WLS, CADM2, IPCEF1, PCDH15, DOCK11, MAN1A2, PPM1J, ARL4C, GEMIN8, ROBO1, IKZF1, MVK, LTBP1, VASH2, TMEM270, PTGER4, CACNA1C, AZI2, DIRAS2, KCNU1, PDK2, NEMP1, ILDR2, FCHSD2, GPR84, CCN2, SYNE1, FAM135A, H1-7, NEURL1, ENC1, AGMO, LYST, DTNBP1, TMC6, ATRNL1, SVEP1, CABYR, AKAP13, HORMAD2, TCF7L2, VTI1A, LRMDA, MAPK13, APPL2, ITGA8, RPRM, SFTA2, SH3RF2, POU5F2, KLHDC3, ERC2, GPNMB, ZFP36L2, KANSL1, TOR3A, STH, MEA1, CXADR, FBXW7, NPY, MERTK, OMA1, DSG3, TBC1D7, DSG4, TCEANC, TNP1, KCNAB1, SREK1, SLITRK5, PHACTR1, DAB1, SHQ1, SLC25A42, LCA5, MON2, ABLIM1, RAPGEF5, KREMEN1, RPS6KA1, SOX9, PLEKHG7, OR4E2, ZNF281, ZC3H11B, ARMC6, APOO, PDE3A, XPO1, ITGB1, TENM2, FAM161A, NSG2, SCYL3, ZFP36L1, TAFA3, TNS1, PCDH20, C1orf105, PPP1R9B, AFAP1L2, BEND5, KIF21A, SFMBT2, EIF5B, PHLDA1, PRKAA2, PGCKA1, LAMA3, CTSB, POLR3B, HNRNPA0, FYB2, TSPAN12, IP6K2, DCANP1, DKK1, H2BC26, DACT1, TRPV4, NHLRC2, CCDC3, EEPD1, RALGAPB, CTAGE1, BUD23, DHCR24, SPIDR, AFMID, SNX13, CYP26C1, MTX2, GFRA1, LARS1, PHTF2, NCAM1, RPS6KC1, RHOU, MORN4, ABL2, SKAP2, CCNK, FCHO2, CADM1, GNG4, P2RX3, TRIB1, PTRH2, CNTNAP5, TMEM258, RAD51B, MAPK14, CAVIN3, ARHGEF28, PI15, ACTRT3, LYPLAL1, TXNDC8, EXOC6, KLF14, EPC1, NAV2, MSX2, FMOD, MALSU1, ZNF507, COL4A4, ZNF385A, RALBP1, SPACA5, CPE, STXBP1, GATB, KLHL14, CMC1, NSMCE2, KCNG1, DBX1, SNX11, RAI14, EYA4, HNRNPLL, ANKS4B, RGS9, STOX2, ROBO3, GLRA2, HSD17B14, FAM110B, C10orf62, PHLDB2, SPP2, RAPGEF1, EIF2AK1, ITIH5, ASXL3, PLOD2, P2RY2, RSPO3, IL13RA1, CPNE8, TSHZ3, FOSB, TTLL11, CPA3, GNAT3, IGF1R, BPNT2, MAST4, MACROH2A1, NCOA7, MOXD1, MECOM, DHRS3, CAMK1D, ZNF630, NUAK1, FEN1, MYO1A, MELK, CSTF2T, TUBD1, MYCT1, SKAP1, MYOT, FKBP4, CRYM, PLEKHA4, LHX8, DNM3, KCNE5, ERN1, TMEM60, KCNJ5, KIF5B, PMP22, USP42, HNRNPA3, RAB19, TXNDC5, REV1, PLOD1, KIFAP3, MYLIP, FER1L6, NXPE2, CHSY1, ANGEL2, EEF1G, PRELID2, CRISPLD1, TMEM61, RASGRP3, LRRK1, SNX10, STIM1, PPM1H, VGLL4, HS3ST3B1, TADA1, GYG1, STX1A, ATL2, BTG3, CKB, ATG7, TK1, LHFPL2, CENPW, NEBL, HAP1, PDP1, RBBP8, PLCXD2, NTS, JAZF1, EMP3, FDFT1, ICE2, EPHA3, AEBP2, AXIN2, OR10AD1, APBB1IP, DAB2IP, NR2F1, SLC22A8, TMEM143, RORA, RHOG, EGFL6, MGAT4C, CDCA7L, ZNRF3, SCAMP1, GPC3, CCDC85C, PDSS1, HECTD1, ARID1A, WTAP, CACNA2D1, MAPK1, PPP4R1, OTOL1, CACUL1, WNT5A, HMGN3, EFNA5, OPRM1, DIRAS3, NENF, GADD45G, ELN, ECT2, BCOR, HGF, HSFX4, TMEM182, ZNF703, LPL, TNRC6C, SALL4, VPS13D, ATXN1, BCL2L13, FAM20A, SLC22A24, RCN1, TMEM171, DAD1, MARK3, MKRN1, PPM1F, KIF14, DGKB, SPATA16, MED27, ZFP64, SDHAF4, ESAM, VARS2, PAX5, ANXA13, SLC44A5, GPC4, PRSS23, ARHGAP42, SH3PXD2A, BOLL, BTG2, PLET1, CKAP4, TLL1, RYBP, TENM3, ATP6AP2, ACSL4, B3GALT2, PRPF40A, TMEM87B, COX20, GMPR, ADAMTS1, ATF3, ING3, ABCA8, RBMXL1, GPR161, INTS10, TTC23L, SMPD1, SAT1, GBP3, NANOS1, JRKL, MTMR3, MOCS3, KRR1, ITM2C, PLPP3, H2AC25, DCAF6, PDE8A, DAB2, RTN2, PRG3, MKLN1, ARRDC4, DRD1, ANLN, RHBDD1, MED13L, SSR3, NAP1L3, VAMP5, KCNJ1, ENPP6, ME3, AHNAK, USP24, MAMLD1, ADRB1, TMEM67, FAM50B, PROX1, HEY2, CREB5
